Paper: PMC4153622 (part 3 of 3)
Gene lists read by software from the paper's tables and supplementary files (Rummagene). Names were converted to human gene symbols, whatever the organism studied; row order is not kept.

Column: aging-06-545-s001.xlsx-P10-P24_ME-SYMBOL
Caption: (PD 38, PD 47, and PD 54) were determined using Illumina® Gene Expression BeadChips (**S1**)
Genes (2064): DAZAP1 CD1D TP73 HOXD11 DDX43 SKAP1 ATP12A RPP38 TMEM119 IDS GSX2 RGS8 NFATC2 PPL CD3D ADTRP PTHLH USE1 TNF ADAM21 R3HDML HEATR9 MPPED2 RASL12 SERPINB4 CCDC27 KLF17 GARIN3 SCGB2A2 GP9 PDYN EPHA5 SEMA3B SFT2D3 FCGR2B NUCLEOLIN BNC1 DIO2 VWA2 KCNK16 PPM1M ACE NSDHL TRHR DEFB118 LTA TNS3 ARHGEF7 DMC1 PLA2G2A MAB21L2 CRIP1 SALL4 GHDC PIPOX CD300LF FOXS1 AMPD3 SLC1A2 SPRTN CBFB IFNA8 DCAF10 TRPM8 TF CPXM2 ESX1 CPA1 TGM3 CLDN9 KCNB2 KRT86 TRIM36 H1-7 CXCL2 TCEAL1 MS4A2 KRTAP19-3 PLCE1 CACNG6 PRKAR2B THEM5 KRT36 TMEM147 NLRP12 GABRQ MOCS1 LCP1 ADGRB1 CLCA2 PDE4A SYT10 LRMDA SCN7A TCF12 FAM50A ICAM2 GYPE ASB17 HYAL4 VWCE HCFC1 FES SNX20 ZNF677 RHEB SOSTDC1 SAMD11 TP53AIP1 ZNF423 IRF6 ATP10A GIMAP7 NKIRAS2 PACSIN1 SLC22A17 ZNF177 EIF3I SOX14 TUBGCP6 SLAMF1 TNK1 LYAR CSPG4 HOXB8 DENND2D CAPN3 FCGBP WFDC8 AMT ABHD2 THOC6 SLIT2 SEC61G SASH3 MOGAT2 PYGO1 ABCA4 SLC36A3 CST9L LTC4S NXT2 RHOBTB1 PPEF2 NRXN1 MAP3K19 GCKR MICU2 PROC CNTN4 TMEM86B AQP9 APOA4 JAG2 KRT77 HPCAL4 CHCHD10 ISM2 LTB POMC PDE6B SLC25A14 MAT1A IL27 YY2 ZBTB18 DAP3 NOC4L CA2 UBE2V2 CA3 CFHR5 SP2 EPHA2 MID1IP1 NFXL1 FUT8 TAPBPL ZNF19 SELE SYNPO KRT72 SLC22A2 CYP1B1 ZNF610 FLT4 TCL1B RAG1 CD8B CFAP100 SNX15 SOX2 SOX21 CHCHD4 SLC39A4 KRT25 B4GALT6 F3 TMEM40 GPR12 TKTL2 DYRK3 POLR3H ACOXL ATP6V0D2 NFAM1 AHSP CYGB PTPN5 EDDM3B PPP2R3C SLC2A9 NKX2-8 DSC1 CCL1 ANGPTL6 SLC6A11 SNCG THBS2 MT4 CFHR2 PAX9 DEFA1 SIRPB2 IL4I1 GALNTL5 CLEC4M RAB11FIP5 TSPAN1 TNFRSF4 ARHGEF9 MARCHF1 BNC2 ZNF143 NOXO1 AMDHD2 PSPN ELOVL3 OPTC LRP6 H2BC12L WFDC12 RASSF5 PFDN2 CUZD1 TSSK2 SLC1A6 ASCL2 CCL13 PRRG4 COL11A1 SUN1 XCR1 ILRUN ALOX12B ABCC11 MFAP3 KDM4B ZNF324 ANGPTL2 GPR174 KDELR1 SPINK7 CRYBB2 KCNA3 LILRA4 DNAJC5B AR NCKAP1L NXNL1 IVL SPAG7 RTP1 CCDC178 CACNA1S PCDHB12 CSAG2 ANK1 AP2A2 PNMT LYL1 MYL1 MAGEA2B PTGES ZFR MAGEB2 NEUROD6 TTLL10 MBL2 SLITRK3 MBD4 SARDH CDC42EP3 GRIA2 TERT CYFIP1 FBXW12 HDHD5 ALOX15 DKK3 MOS RIPPLY3 EFCAB3 ATP1A3 AKR1C1 PRLH GNRH2 FOXE3 PKP2 RAI2 FABP7 SP6 NLRP9 CYP11B1 CPA3 VTN B3GALT1 NMB RBP2 S100A9 ISYNA1 C1orf21 SEZ6L2 SLC39A7 SMYD4 DGKA PLAGL1 SERPINA3 TUB S100A4 ZNF133 SURF4 NMUR2 HTRA4 IL3 PTPRG PLA2G5 CCK TBC1D17 KRT19 MPIG6B NIBAN1 DNAAF1 CDH15 INSL4 GMPR AATF WIPF2 NUDT8 MMP26 CD69 USP29 TEKT1 CCL23 IL27RA FFAR2 CHID1 PGBD5 CLCN1 EPHB1 VIPR1 ARHGEF4 OSTM1 RELB TSPAN3 DAB2IP EIF1AX TRIM15 KRT71 SEC61A2 CYTL1 TAF1 IGFBP2 ADAP1 PLXNA3 CDA KCNS1 LHX2 WDR44 SYT8 RPS12 XPNPEP1 KRT13 PNMA1 USH2A GTF2I BCL7B ELF1 UPB1 RPGR CCDC38 C1QA SDR16C5 GP2 TMEM121B NACC2 SYNDIG1 ZNF541 NKX3-1 CPA6 JPH4 SEPTIN3 CLEC14A CES5A MYBPH ANO7 LMO2 TMEM9 IL32 ELOC SEC22C FNDC11 GPR137 PRKN PGRMC1 DCC DDOST MYH2 ZNF449 PIP4P2 P4HA3 PZP MUC3B PLEK2 SLC22A8 PYHIN1 IL2RG NIPSNAP3B PIGB SLC34A2 PNMA5 HOXA7 SERPINB5 NR0B2 DEPP1 SLC2A14 HLA-DOB DEFB123 NPFFR2 RCAN2 KRTAP20-1 CCNA1 FAM163A ZNF583 FHIT TP53I11 TFRC UNC80 MIOX CGB2 RMND1 GCNT3 MEST DIO1 SLC35D2 DLK1 VSTM1 PHF20 SLC24A2 SHROOM3 S100A10 BATF NOXA1 SLX9 MARCO SOFU1 POU4F2 MASP2 HSPA6 CFAP20 GAB3 NTSR2 SLC38A3 CAV3 MED22 DPYSL5 CCND1 PSMA7 SIRPD CDH12 ATAD3C SUSD1 LAT KCNJ1 MYF5 SIRPB1 CTSE HSDL1 ARMCX2 ETNK2 TRAF3 ATP1A4 TRIM63 ALX4 KRTAP5-9 MECP2 IRX2 LGI4 UQCRB ZC3H7A C1orf35 CHRNG CRMP1 BEND7 LDOC1 LRRC61 F11 SUOX SEMG2 ZNF44 GJB4 GPR132 GAGE4 RIMBP2 OLFML2A NGB INS HAS1 UBL4B TCEANC2 LCN12 SLC15A4 ST6GAL1 AKAP12 BPHL MUC15 TSPAN32 STX2 NAT8 SLITRK4 BTBD2 ALAS1 PNPLA5 SSX4 TTLL1 MS4A4A CYP3A43 RB1 ROBO1 MED15 POGZ ANKRD13C MYOC MORN1 CEP170 ADRA1D LDHD TNFSF14 MYRF LUZP4 DAZL PAGE4 SLC12A1 COL16A1 SENP6 ITGB1BP2 PLAAT2 SLC16A5 SULT1C2 ANGPT4 HSPA2 RTCB RPL36AL SGCD CTAG2 SHROOM1 CYP1A2 FATE1 NDUFAF6 MEOX1 IL1R1 TAB3 LGALS12 RND2 LBP ZBTB8A ZDHHC21 MAGEA10 THRA ACMSD NECAP1 RASIP1 CCDC42 COL5A3 REDIC1 PRDM11 OR2A4 POU3F3 MEPCE DCHS2 GP1BB SAG PTPN3 OR7C1 LY6D ITGAD E2F2 BPIFA2 BBOX1 IL15 RPS18 BNIP3 ZNF274 FAM193A TNNT2 GCH1 MMRN2 GOLGA1 CIMAP1D ERV3-1 KCNA10 SLC5A8 SPATA18 PLCB2 LYPD4 IL16 KRT38 CDX2 CCNB3 GZMK LARP6 SEC62 FGR ADAM30 SOX17 MAGEB6 OR2S2 PTPRS ETV7 IGF2 ATRNL1 SLC22A16 DDX42 KRT84 BICRAL TMC6 OR2F1 SLC4A1 FCRL4 LPO ERC1 DENND3 ABRA AIFM3 TMPRSS3 CELF3 BRSK2 VWA1 GJB6 GAB1 PSD3 CA5B CHMP4A CCL26 MAPK8 GALNT12 MAPK12 FOXI1 COL19A1 PDLIM1 GPR142 ABI3 KCNK4 NXN TMEM171 NHLH1 CER1 ADAMTS18 PAQR4 ASZ1 MARK2 ATP7B TMEM35A CDH1 NPC1L1 TBC1D10B CRHR1 HAO1 GADD45G HABP2 LYLDT1 MX2 TTN OFD1 CD84 NUP210 ALPK3 ALDH1A3 HK2 ACTC1 SLC5A4 REG1A RTBDN CELF2 FMOD SLC75A1 IQCF2 PSTK CKMT2 ITGBL1 SH3GL2 FNDC5 CYBRD1 CERS3 C1QL1 SAGE1 TRIM29 CHRM5 LRP8 TBC1D1 MIEF2 RCVRN TYR FXYD3 SH2D3A MTHFS PARL MTDH PHYHIP SKIC2 GPR157 LRR1 DEFB106A DNHD1 ATG12 HNF4A NELFA GRIN2C OAZ2 PTPN18 MRPL54 MYL5 LRPPRC GATA5 TAF1D TMLHE B9D1 ARIH2 TNFRSF10C LIMD1 KLHL36 ADPRHL1 OR2C3 SIGLEC7 DACH2 WDR41 TRPV5 TSPAN4 MRPL28 CCDC197 GUCY2F PCNX2 MLC1 ACTN3 CR1 ZFYVE19 VNN1 VRTN ZBTB48 MSMB CHI3L1 HAMP EPHA1 ATP4A HRC ENDOG PCDHGB7 TRIM35 GZMH CPQ DUSP2 GATA2 GPR75 SLC3A1 CCT8 LEP OR12D3 CAV1 NXPE1 HPN GATM PIP KCNA2 RAB17 SERPINB13 NPL FGF20 SCGB3A1 MLNR MYO1B IFNA4 ZNF688 CST5 SSTR3 OPRD1 TPPP2 ALOX15B F9 CATSPERG RAP2C PPP3R2 LY6G6C DNAJA4 RAD51C KCTD18 METTL13 CELA3B H2AC18 ICAM5 ZDHHC12 SIGLEC6 ARVCF AANAT KRT73 TM4SF19 LCE3C HPD MYH4 APOL1 DEFA6 DGKE C11orf52 TFF1 ZBTB7B CYP4A11 SLC4A5 EYA4 CD53 SLC16A3 SPTBN2 TXNRD2 USH1C KRTAP9-4 RPS16 CYP19A1 MADCAM1 RITA1 CD22 KCNS2 FBXO17 PDLIM4 FCN2 DRD2 ATP2B3 AXIN1 PRLHR F10 CIMIP1 GPR150 PSD4 P2RY10 BUB3 PLEKHO2 BTC CBFA2T3 CALB1 L3MBTL1 TFF3 TEX13B SPINK14 TPPP3 ATP1B2 ADGRF5 HSD17B1 GHSR VSIG2 PTGER1 NTSR1 EOGT CTSW CDH16 CD80 RFPL1 TRIM40 SLC7A9 LRRC15 OR10H1 CDK10 AGXT RGS3 COL2A1 FRMD1 FOLH1 USP11 ZC3H11D BGN ADAMDEC1 TRIM42 NFS1 DRAXIN ASAP1 KIF12 CD6 SLC15A3 HLA-DMB CREB5 PCDHGC4 PNLIPRP1 TXNDC15 NTN3 CHRNA9 KCNK10 MAS1L FRMPD4 SLC11A1 CHRNA1 FTMT PAQR7 BBS4 DEFB1 SRI GAL3ST4 CTSL TNFSF11 TNK2 CALN1 SPATS1 DGKD TBX21 ISG20 MTNR1B CHIT1 MTARC1 POU2F2 HTN1 NRDE2 MMP9 NCAPD3 HLF CNBD2 SEPTIN10 PDE2A PCDH12 HDAC7 ANP32D APCS LRATD1 TBATA SNUPN TBX22 NMBR ABCB11 GRAP2 ADAMTS14 PLS1 SLC16A13 GRIP1 NUDT21 NEIL1 PNLIPRP2 ASPA S100A12 DRC7 L3MBTL2 SLC25A11 AZGP1 CHRNB1 HNF1B FOXP3 SLC43A3 THPO UNC45B TRIM51 CNTNAP4 NF1 GATA1 SLURP1 RANBP2 ENPP3 CHST5 GPR61 RAC2 PTGIS MGMT PRSS55 CHRDL1 BIN1 TMEM176A OR5I1 HIF3A ADAM29 WT1 SMOC2 MRPS21 IL10RA SUMF1 CABP5 INPP5J CARD10 GUSB LRFN3 TMEM204 SLC39A5 TRPM6 XK HYLS1 CIITA S100A8 AFF3 GSTO2 TRO MS4A5 FAM20B HOXA6 C2 GTF3C5 MAGEL2 FDCSP CPNE9 KRTAP8-1 CFAP68 WFDC9 CCDC185 FYCO1 ABCB4 NPTX2 NSMF UGT1A10 SNRPN GBP4 CMTM4 KCNC3 HCN4 LALBA NSRP1 NDUFS5 ARL14 FKBP10 TDO2 PARVB IL21R CYB561D2 DEF6 CEACAM7 RIOX2 GBP7 CACNB3 HLA-DRB5 TMEM42 TRIM49 PDCD1 MLLT6 SGCG ERO1A FAM181A MPL CHRM1 GTF2H4 NCAN TBX4 CCR3 ZNF558 APP SMPD2 DSC3 PSKH2 RORC MTNR1A ARPP21 PAQR9 RGPD5 AMOTL2 PEX10 ZSCAN10 ENOX2 EPB41L1 OGDHL YWHAH TFF2 GAS2 LYG2 RGSL1 OPHN1 QNG1 CPM TNNI3 PCK1 KIF17 SLC67A1 RIPK4 XIRP1 RNF207 PLA2G2F ELK4 KCNJ14 CD33 HOXC10 GUCY1A1 SYNE3 ACADVL ESR1 SLC4A4 CCR6 EDNRB C19orf18 LPAR3 FUT2 C6orf118 SSX5 TIRAP SNTG1 RFC1 SPAG11B LEFTY2 NT5C1A PHKA2 IRF8 ANK3 RALGDS COL4A2 SETBP1 COX5B PKDREJ C5AR2 BEND2 KCNH6 SLC24A5 NPAS4 P2RX1 PRPH AIM2 FBXO44 SLAMF9 PYCARD GAMT SRPX2 P2RY2 PSPH DDHD1 ABLIM3 ASB10 AVPR2 FAM110B BPIFA3 FAM216A MUC5B MAGEA12 TMC4 PPP1CA IL22RA1 GINS4 CCR8 SST PAEP SIGLEC12 COG2 GPI C7orf33 BRWD3 TAS2R60 HPSE2 ATP4B MYH1 NTF3 VPREB3 HCFC1R1 ARAF ADIG RASGRP2 RHCG CYP2F1 ST6GALNAC6 DNAJB8 PRDM15 SYT9 GARIN4 OR1F1 LCE1B FOXD2 GPR26 ZNF185 THBD NOL10 KLK3 PITX2 PGLYRP1 TH NFE2L3 HSPA1A ASIC4 ACSM6 CAPN12 DOLPP1 SCGN CD79B CTLA4 RRAGC TLCD3B HLA-DPA1 BMP4 NPDC1 OTUD6A ROR2 OPRM1 MATN2 MALL PTRH2 HPCAL1 ADRA1A TTLL6 BSND SPAG1 GDNF TLR8 MYH7 SPP2 APOC1 SLC28A2 CFHR1 CLMN MTSS1 CD72 TMEM80 CD4 CALB2 PLA2G4E ITIH1 OLFM4 OGDH RAB15 MID2 ACSS1 PITX1 PDILT PDHA2 MAP3K7 ACADM GPC4 DTNB C3orf52 FUT1 QPRT CDK11A KLHDC7A SLC27A2 ANKRD33 TMEM186 SFTPD ADCY1 RAB3D PLEKHA4 SPRR3 AGMAT SLC13A5 OPN1MW ECRG4 SERPINA7 MPST TGIF2LX DEFB127 APOA1 SERPINA10 OR3A1 CCDC8 GPR55 RASL10A CCDC106 CCDC17 SLC39A14 TSC1 PRMT2 DEFB105A KRT5 SULT1B1 CDKL2 AQP4 GTSF1 KDM4D EML1 SMPD3 BTNL9 RHOU IFT88 TKFC CHCHD6 HEYL SCN4B TEKT3 TTLL2 PROZ UBXN10 KRT16 PIERCE1 SPIC GNG8 LRP5 FERMT3 OR7C2 TTLL11 KCNA6 FMO3 GCSH FANCG TNFRSF18 HPS4 TM7SF2 MAK16 EVC2 KCNE2 MED24 CCIN ITGAL ACRV1 GMPPB TBP GPR15 PTPRT EVX1 SLC30A8 CYP24A1 LCE1A CELA2A DHX8 CLEC5A BCL2 AKR1C4 CRX CDH18 GP1BA SPATA46 ADGRE3 PIK3R5 NPBWR1 GYPA ABHD16B RETNLB BNIP2 MSX1 TAS1R2 MSLN GADL1 ARMC12 MAP3K20 PATE2 ADAM18 STK40 SLC4A3 DNTT TRIP10 TSPAN13 GK2 SLC10A4 SOX15 SHOC1 IL36B PSMF1 CYP4F3 CIZ1 DPP4 FAM3D EED IGLL1 RALBP1 PIR AVP CLEC4A XCL2 GATA4 NEBL RIBC2 NPBWR2 PHF6 MLH1 ZNF80 NFYC S100A1 TRIM9 TUBB2B PISD NUCB1 PLCL1 CLEC4D GARIN1B PRSS21 APOA2 ZNF236 GCNT1 CLDN8 NME5 CNTROB MOV10 RDH5 RBMXL3 FKBP9 AQP3 VNN2 PGR TGIF2 EEF1A1 TCF7 HDAC6 WDR47 DLGAP5 CARD14 NEUROG1 C1orf54 RBAK AJUBA CRYGA ACLY PLCD1 CASP6 GDF5 TTR LRRC74A IL22 CXCL17 LHPP MED13L GLRA2 EPCAM ZIM2 ITGB2 FAR2 VSIG4 ANKRD7 CCL16 MBTPS2 PSME1 SPG7 ST6GALNAC2 KCNE3 KCTD17 NMNAT3 TMEM164 ABLIM1 R3HDM1 KRTAP9-3 GPAT4 SLC44A5 HMGB2 CHST13 HRK RPL31 FGFR4 TCF25 PEX11A BOLA1 HPDL CCDC183 RPLP2 SPMIP5 DCLK1 CUL7 MGAT4A REG1B PTOV1 ZNF235 NPSR1 AKAP10 IHH ZNF287 SLC51A CT55 ATP8A2 IL18R1 CACNA2D2 SCN5A IRX3 ROS1 DBH GRB7 CFAP44 INSL6 KREMEN1 CRISP2 FBXO27 TMOD2 NAP1L2 ZNF546 GDF11 TBC1D5 CABCOCO1 DGAT2L6 MRGPRX4 SPOCK1 OXER1 MZF1 TMEM176B CLMP KRT7 RGS9 TMEM39B FAM120B RLN2 TOMM70 MAGEE2 GREB1 DEFA5 SLC17A3 NXPH3 CATSPERT ZNF511 TSR1 NXF3 KRT2 CDH26 CLEC12A MLLT11 EXOC6 GPR176 CRYGB ZNF239 WNT16 ZIC1 MRGPRX2 B3GNT4 POPDC2 EPDR1 FSD1 SCTR F2 MAN1C1 FRMPD1 KCND1 REEP1 GABRG3 CXCR2 P2RX4 CA1 ABCG4 TIGIT HNRNPF KIR3DL3 PDE9A GNAI2 CALCB CAP1 HDAC11 CCR9 TLE6 SNRNP200 CIROZ TSPOAP1 CEP63 RHOH SETD6 CRNN HCAR1 TMEM109 BPIFB6 GPAT3 ADCY10 DAND5 TFAP2C GRB10 PDE4D LTV1 RSPH9 KRT82 EFCC1 APOC3 RASSF1 ACSL6 MRGPRX1 NUP37 INHBE CDK2 C11orf42 MS4A6E IL38 BCORL1 PAMR1 HSD17B3 ALPK1 SDR9C7 COX6A2 SH2D4B DPM1 CMKLR2 MAL RRP15 MC2R SLC38A5 C3 MKRN3 TJP3 TSLP KLK7 SCO1 ATP5F1D BSCL2 NOS1 CSRP3 HDAC1 ELF5 TTI1 BTNL8 CLCN7 CHAD MAP4K1 FRMPD2 ARF5 MS4A7 UCN2 RAMP1 MCAM MOSPD2 RNASE8 HOXA9 ZNF385A NELL2 TNS1 NTRK2 MST1R KCNIP1 HTR3E SHISA4 PTGFRN DAPK1 NME4 PAX1 PSMB6 CLTB ACSBG1 CYP2E1 PSTPIP1 TMPRSS11F ZBTB11 SLC34A1 H2AC11 CLXN GPR119 PPM1A PDGFD RHD MYBL2 SOX1 NDUFA3 CLEC4C PKD2L1 UPP2 OR7A17 UBL4A FLG CXCL16 ZNF467 ACVRL1 PUM3 TECTA CDYL C1QB FAM131A LY6K SPRR2E BPI LDB3 ZNF157 TRAPPC1 MYOD1 CLK4 PIK3C2B GLIS1 LRRC75A SSC4D FUT7 SH3BGRL USP54 MUC13 FAM167B GCAT GYPB GPRASP3 TGIF2LY FXYD6 TINAG SMCP SLC25A39 RHOD RAB11FIP4 TGM5 ARHGEF18 MORC1 CRISP1 TREML2 SCMH1 AGTR2 LDHC PTGDR ENKD1 SLC5A11 CYP4F2 CCR10 ARAP2 ICA1 RPL39L EPHX3 ELAVL4 UPK1B WDR24 NMNAT2 SLC6A4 ZNF530 NOP53 LTK ART3 FIGNL1 DNAH17 IFNA14 AAR2 PRSS8 HOXD10 AP1G2 KLHL34 VAMP8 CDH20 PCGF5 ST8SIA1 TPO PRSS2 EFNB1 LAMC1 TMOD3 GML TYRP1 PTCRA SEC31B FNDC7 NAGA MPPED1 IL1A PHYHIPL PLAAT1 LCN1 ALOX12 STMN1 SLC17A1 TCF21 WNK2 LY9 IFNA17 SNX2 SIRT6 HBZ KRT78 SLC16A8 NR4A2 SEMA3G SORBS2 CCL2 ZNF671 LIPG BEX2 MKX FAM135B MVP NSD3 MRPS18C MYEF2 FCGR1A ACTRT2 TIGD5 FCN1 ZNF135 FHL1 CYP2A13 LNX1 GRP IL5RA IVNS1ABP KRT75 DPH5 C1orf116 CHRNB3 GTF3C3 TMEM129 CTH KRT32 PRAC1 FAM9A FZD3 NHERF4 NTNG2 CASQ2 TSKS CLDN10 DCDC2 GNLY JMY ID3 IL36RN ARMCX6 GLMP GALR1 CDIPT ADGRG5 CPNE7 INSR XAGE5 B4GALNT4 DUS4L MFAP1 ANXA13 CCM2L SPIN1 IL33R LAMTOR5 TMEM266 CSF2 KRT8 TRAPPC12 TMEM47 MAP3K14 LAMB1 TDRD5 L2HGDH EXTL1 TUBA4A TMEM88 STAT4 YTHDF1 EPHX1 MMGT1 ADCY4 PRR5 RIT2 SOCS4 STK32C ACSM1 PKMYT1 ZP4 TCERG1L PKN1 SPAM1 CDKN2A DRC4 CLOCK LOXHD1 CYP2W1 LTB4R RGS7 CDH22 CFAP46 TULP2 SEPTIN9 PHYHD1 SSRP1 CD93 KL LAMA3 UBE2D4 EPB41 CYP4F11 GABRP A2ML1 CYP4F12 KCNJ16 SLC35B3 GABRR1 PXYLP1 PANX3 OLFM1 GABRA4 SLC9C2 GFPT2 CCL17 ADGRF4 SATB1 PPP1R13L NFASC CYP11A1 AKR1D1 ADCY5 ACAP2 CABS1 CBX7 GPR31 PAK6 PCSK1 TNFSF8 NNAT STATH BARHL2 SLC5A12 SCGB2A1 COLEC10 LAIR2 RAB25 DIMT1 TMEM53 ASL LETM1 MAGEC2 WFDC10A KRT83 SLC2A7 WIF1 CDKN2B REEP6 NEFH COX7A1 PPAN STON2 SLC30A2 HOXA4 GPR19 SLC35E4 SLC49A3 AGAP1 ZMYND15 PLEKHG5 SPINT2 CNTN6 SYN3 CFTR ZNF512 A1CF DMP1 ACSL4 CBLN2 CBS VPS37B ADORA2A PCDH8 MRC1 PNLIP CABP4 STK38 PLA2G2D CASP14 KCNQ1 ARL3 SLA H2AC1 LRIT1 TACSTD2 DIRAS3 PRKD1 LRRC8B CDK5 EVL SUSD2 H4C5 MAPK3 LCE1D EIF4B HEPH CYP7B1 STMN4 DHX37 PIEZO2 L3MBTL4 GDF2 RELN DEFB103A SLC61A1 CYP2C18 SLC24A4 TSHB ERBB2 ODAM SMAD2 SCML2 OR7A5 SCAMP3 RUNX3 LAMC2 OGFOD1 CHN2 OGFR EGFL8 MRPL12 SPINT1 LSR EVI2A INPP5D SLC22A9 TMEM258 DEFA4 ZC4H2 FAM177A1 IL36G CCL3 ZACN IFNL3 CSNK1G2 FRMD4A FAM222A RRAD TRIM54 DCUN1D1 AKR7L PATE1 BPIFB1 RPP14 DCANP1 SCN2B MAPK10 TGM4 IL37 CD19 TMEM43 SNAPC5 PAGE5 CCL7 CLDN18 LPCAT1 STRN4 ADAP2 ICA1L MICAL1 PENK DPP6 FXYD2 ASIC5 CNST CCN5 SLC26A3 BCAP31 PARP12 LDHAL6A FKBP7 KRTAP10-8 AOC2 RGS5 ARTN AHCY SPRR1A PRRG3 GABRA6 IL22RA2 AAMP TMOD4 SLC9A2 EMILIN3 ADRA2B GZMB RFLNA KIF4A XBP1 STAR JAKMIP3 SAA2 TSPAN18 REG3G CHFR INTS15 SULT2B1 ARHGEF11 OCIAD1 CST7 A4GNT SNAPC2 CCL21 TSSK1B GRM5 TRAPPC6A EGF CPS1 BPIFA1 CLRN1 SLC5A1 PTPRD TTC3 LIMD2 TCF15 POF1B NADSYN1 ABHD14A CPNE4 PGK2 CGREF1 CYP2A7 MPZL1

Column: aging-06-545-s001.xlsx-P10-P24_ME-SYNONYM
Caption: (PD 38, PD 47, and PD 54) were determined using Illumina® Gene Expression BeadChips (**S1**)
Genes (1233): TUBGCP6 SCN7A GRP DNAJC5B MBTPS2 OPN1MW SLC5A4 PRKN CYP11A1 GIMAP7 CYP2C18 DLG1 ARL3 EVC2 ACSS1 CD80 RHCG CDIPT RASSF5 SLC75A1 AKR1D1 ZNF19 GTF3C5 SLC35B3 CTH ADAM18 ARHGEF11 ANXA13 NR0B2 KRTAP9-3 ATP2B3 C3orf52 TSKS FKBP9 NSD3 TTLL5 USH2A FATE1 NLRP9 SLC35D2 RGS5 SLIT2 FFAR2 SLC5A8 MTHFS KIF17 AP2A2 FOXI1 LAMC2 ABCA4 NEUROD6 INPP5D CHAD KIF4A THPO EML1 BUB3 WT1 IL4I1 AKR7L SMAP2 RGPD5 CYFIP1 CKMT2 PDE4D FCN1 SIGLEC6 SCMH1 SIRPG MAGEA10 POU4F2 KCND1 LNX1 CLMP PTPN3 CER1 FERMT3 SNX15 MAGEL2 LRRC15 PEX11A HPSE2 CYP2E1 ACE PRRG4 IL5RA RIF1 BNIP3 PDGFD ID3 TSPAN32 STMN1 ST6GALNAC2 SGCD CPA6 CTSW CFTR HTT NMNAT2 RIBC2 TCF25 GBP7 DDX43 BTNL9 MAGEA12 GPC4 C1orf21 KDELR1 ABRA FHL1 BPIFA1 TBC1D10B TRIM35 IGLL1 WFDC10A DGKD ESX1 P2RX1 A4GNT GPR132 CDH20 CD4 NPSR1 ARL14 ARTN GATA2 ADAMTS18 TGIF2LX AIM2 CRIP1 CD72 KLF17 TRPM6 OR2F1 TGM5 DNAJA4 STON2 GLMP ROS1 PIK3C2B BATF CCL21 SSC4D UCN2 TGIF2LY MYL1 KIR3DL3 CXCL2 CEP170 TRIM54 ACVRL1 COL2A1 ITGB1BP2 KRT19 SCGB2A2 COX7A1 PDE4A AP1G2 PARP12 SDR9C7 CCR8 XK SLC27A2 CLEC14A CCR6 CCM2L MAPK8 PIPOX TMOD3 PHKA2 IHH NPFFR2 CDKN2A COL11A1 TUBA3C HLA-DMB GZMH GPR61 AGAP1 LMO2 F2 ASL SLC24A2 UPK1B PITX1 GPR174 EDNRB SIRPB1 KCNQ1 CHRM5 LY9 TPO MGAT2 MLC1 TCF12 CPNE4 CPXM2 SDR16C5 LDOC1 DKK3 P2RX4 KLK7 PHYHIP SLC4A1 NXT2 C11orf68 PNLIPRP1 CDH3 BNIP2 CXCL16 DMC1 VSIG4 GABRQ PPP1CA DHX37 HAO1 C1orf116 CLCA4 VAMP8 TNKS CIMIP1 KRT5 ENOX2 TGM4 SPTBN2 WFDC8 USP29 RCAN2 SUN1 SERPINB4 TCF15 DRAXIN MRC1 RAB3D SLAMF1 GUSB DDX42 NFS1 ITGAL SMAD2 PNPLA3 XCR1 PRDM15 DEFA4 ACSM6 STATH CDYL ZBTB7B SRPX NEBL ADAM29 CRHR1 PTGIS TMC6 IGFBP2 GATA5 STK40 CCL13 FANCG DIRAS3 SPNS1 SLC15A4 PKP2 ASB17 MS4A5 CCR3 CSNK1G2 ICA1 ELF5 FCGBP HMGB2 RIPPLY3 A2ML1 SLC4A4 SLX9 TNS1 MLLT11 LEFTY2 ZNF324 GCH1 MOCS1 KRT16 USP54 SEC31B SHISA4 FCGR1A REEP6 ERC1 EPHA5 PARVB DCHS2 CDX2 ATP12A NKX2-8 SLC3A1 DNTT H2AC1 HPCAL4 SH3GL2 HNF4A HDAC6 TXNDC15 PPAN LTA MYT1 SELE CLCN7 NMNAT3 TEX13B HNF1B ABHD2 ANKRD13C ACSBG1 HLX BNC1 WNK2 ARMCX2 E2F2 SEMA3G IL32 FMOD NSDHL KCNK4 EPHA1 COG2 CCL7 MTNR1A TTLL11 TJP3 PRPH VWCE ACADVL FXYD2 CDK10 R3HDM1 TF IL22RA2 KCNS2 INPP5J CDH12 FUT1 MPIG6B KRT72 AQP4 ZNF157 ICAM2 KCNIP1 SLC17A3 TNFSF8 REG1B ELOVL3 MIF GRM5 SPAG1 GCNT1 CELF2 MBL2 RIPK4 DEFB118 STMN4 LTV1 LCE1A CYP4F3 ADGRF4 ZBTB48 MLH1 CLDN10 CES5A GHDC B4GALT6 RETNLB GFPT2 MIEF1 OR3A1 RND2 PTGES PCDHGB7 STX2 ACTC1 NEUROG1 ARHGEF4 TRIM9 DGAT2L6 CALB2 CGREF1 PDE6B PPP2R3C TFF3 MZF1 SNTG1 NLRP12 AOC2 GDF2 ATF1 CYP7B1 MAGEB2 INSR SCO1 WIF1 PSTK DUS4L NEFH CD6 FDCSP DCC SLC2A7 ADGRF5 ASIC4 ABLIM3 KCNA6 RDH5 EIF4B SEC62 ALAS1 CDK2 DBH ITIH1 SLC47A1 CD22 PNMA1 GLA GUCY2F ABCB11 DRD2 TRO CLRN1 GUCY1A1 MEST ABCB4 CD93 PAX1 PYHIN1 VWA1 SPOCK1 TFRC KCNJ1 OR7A5 PDE2A FOXI2 SH3BGR C9 CBS ZNF135 L3MBTL1 CSAG2 PTGER1 WFDC12 FRMPD1 ALOX12 GPR150 FHIT PTPRG SPATA46 ADAM30 PRDM11 SETBP1 RBP2 SNUPN ROR2 PITX3 NTNG2 ATP1B2 APOC3 KRT73 RAG1 REEP1 TNNI3 FGFR4 HCFC1 CRYGA MPL RASL12 RTCB CASQ2 AFF3 PDE9A FZD3 PSTPIP1 SFTPD OVGP1 LDHC KLF14 OR7C2 LGI4 GPAT4 PROZ FOXP3 RIT2 SULT1C2 OTUD6A GIP CLEC4C MX2 CD53 ABLIM1 GK2 ADAMDEC1 WIPF2 MYH4 SLC30A2 FKBP7 GCKR OR2S2 HDAC7 ADGRG5 ACLY PHF20 SPP2 SLC39A14 RGS3 PTPRT NFATC2 CYP2A7 AXIN1 KRT83 PSME1 PLA2G2D CARD10 CHST13 GP1BA ST6GALNAC6 KRT38 OPHN1 EXOC6 ADORA2A ATP4B SOFU1 MUC13 THBS2 L3MBTL4 H2AC11 LCE1B RRAGC ENPP3 CA3 BPHL TNFSF14 PDHA2 CCL16 IL21 AQP9 NPBWR2 KRTAP8-1 CTLA4 SERPINB13 KREMEN1 CHRNB1 ZNF143 FCRL4 SP1 PNLIPRP2 LY6D ZP4 MSX1 NTSR2 PROC CPA1 CYP1B1 MICAL1 DCLK1 TLE6 HOXC10 MYH2 BIN1 SLC34A1 NXNL1 JAG2 FAM193A IL38 TFF1 SRGN PATE2 HLA-DPA1 POLR3H CHFR ZFYVE19 CD69 SCGB2A1 CRNN TTC3 RLN2 ARAF TNFRSF18 FRMPD2 BDP1 RALGDS CLMN FOXS1 ADAP2 GTF2I CIZ1 NHERF4 TDRD5 PGLYRP1 P2RY2 SNRNP200 AZGP1 AHSP MAP4K1 GBP4 LAIR2 WDR41 APOL1 CYP4F2 PCDHB12 OR2C3 CAP1 ZNF133 MTNR1B PTPN5 OR7A17 MAK LOXHD1 TYR NUCLEOLIN ATP1A1 HLA-DOB PRKD1 MSX2 CDK5 B3GNT4 TUBB LIPG GPI PGAP2 ATP4A RPL39L PCK1 CHRNG NELFA PTPRS CMTM4 CFAP46 XCL2 IFNL3 FTMT BPIFA3 CLTB GRIN2C HSD17B3 TRAPPC1 TNS3 KRTAP9-4 ADRA2B SLC22A8 AR CHN2 MTSS1 KCNA10 SPAM1 OPRD1 MRPL28 CLEC4A XBP1 RUFY3 CD84 TACSTD2 SLC12A1 SMPD2 CSF2 IL18R1 RB1 SLC39A4 PPP3R2 DPH5 NAP1L2 AAR2 AKAP10 CR1 BRWD3 GLRA2 ISM2 SNX2 OGDH TBC1D1 RELB RELN KCNH6 PLAAT1 SST NAGA TSSK1B AMOTL2 LRMDA TMEM9 GTF3C3 PCDH8 IL2RG BPIFA2 CYP2F1 IRF6 CIMIP4 SLC34A2 CHCHD10 MAP3K14 EED GJB4 TRAPPC6A TNNT2 SORBS2 DCDC2 MYO1B C5AR2 BCL2 PISD USH1C SLC4A3 TNFRSF4 AGTR2 MLNR HNRNPF SOX2 TRIM63 SUMF1 GNRH2 LRP8 ZNF274 COX6A2 SIGLEC12 CIITA XIRP1 SOX14 CALCB TTLL1 GCAT TSHB MADCAM1 BPIFB6 MARK2 ZNF80 PTGFRN ACAP2 SLC9A2 AQP3 ADAP1 BSCL2 NOP53 CELF3 CYP4F12 GML MLLT6 SLC25A14 GAGE5 HABP2 GJB6 PRRG3 CCL2 CDK11A MRGPRX2 PUM3 CACNB3 GSTO2 ADRA1A ACTRT2 SLC39A7 DHX8 MIOX SCGN CNTN4 RAB25 SKAP1 CXCR1 MC2R SLC2A14 ATP8A2 SLC7A9 CACNA2D2 AHCY ABI3 ZNF581 COX5B ASPRV1 SLC49A3 RAD51C NNAT ZNF235 PNPLA5 SPINK7 DCANP1 TYRP1 TSSK2 RHOH LAMB2 TNF ATP7B RRAD HBM CCL26 KCNJ16 IL36G FNDC5 PRSS2 CYGB MID2 KRT2 KRTAP20-1 ANGPTL6 SAGE1 CCN5 MAPK10 EDDM3B SUSD2 TSPAN18 MAGEB6 RPL36A CHI3L1 MYBL2 TREML2 BPIFB1 TNFRSF10C NTSR1 NMUR2 SSRP1 FBXO17 SOX21 SURF4 XAGE5 SLC38A5 LRRC8B HRK LILRA4 IL15 VTN HPCAL1 LDB3 TFF2 CST9L FAR2 WFDC9 DEFA5 SHROOM3 NPAS4 DRC4 IL1A CXCL17 ATG12 IDS KCNB2 BNC2 JPH4 CARD14 CD33 IFT88 VNN1 CLEC4M LAMA3 CNTROB NFXL1 SLC13A5 F11 DPP6 ZSCAN10 SLC44A5 FRMPD4 TMOD2 RPS18 SPRTN SLC15A3 ADAM21 CCL17 SMPD1 CREB5 KRT71 HAMP ZBTB8A EXTL1 CYP4A11 P2RY10 LTB4R C2 VNN2 CD300LF KRT7 EPDR1 SLC5A11 UNC45B SLC39A5 CSPG4 TSPAN13 CDH1 ZNF467 DSC1 CYBRD1 ZNF239 REG3G PAGE5 SIRT6 ERO1A CCR9 INSL4 OR2A4 STK32C KRT80 NCAN PDYN L3MBTL2 NACC2 STAR NRXN1 EPHA2 OR7C1 NME4 NUP210 TRAPPC12 NRP2 EPHX1 TBP EVI2A LAMTOR5 HPN CYP1A2 EGFL8 SLC17A1 DAZL TM4SF19 SENP6 TP73 NPBWR1 USP11 MRPS18C IL10RA RFPL1 SLC25A11 TRIM15 IL3 NUDT21 FBXO27 CBFA2T3 ZNF236 GALR1 DAPK1 SEMA3B CYP11B1 POLR1C COL19A1 CYP24A1 PAGE4 SLC28A2 MASP2 ASIC5 ACSL4 CHIT1 ATP10A NEIL1 SERPINB5 PTPRD ANO7 C1orf35 PRSS21 C6 MORC1 YY2 KCNC3 TGM3 KRTAP10-8 MS4A7 DCUN1D1 LYLDT1 MARCHF1 TRIM49 FXYD3 FRMD4A TTLL2 CDC42EP3 NFASC KRT84 ZNF449 MAGEC2 PTRH2 CST7 MOS SLAMF9 PLA2G2A CALB1 LTK PDLIM4 NUCB1 AATF NKX3-1 PIEZO2 TMPRSS3 CCR10 CELA1 NFAM1 NT5C1A MALL SPATS1 IRX3 DSC3 MKRN3 LRRC61 NTRK2 PRMT2 TCEAL1 MED22 ARIH2 EYA4 SLC22A17 ALDH1A3 AVPR2 FAM163A SERPINA7 CCL3 XPNPEP1 ABCG4 TMEM204 LCE3C OR12D3 DPP4 NME5 MAP3K20 ST8SIA1 SNAPC2 MT4 GDF5 SLC1A6 IL16 CHRNA1 TMEM129 DIO2 SOSTDC1 SLC24A5 ACRV1 CFHR2 SLFN11 DEFB127 ARHGEF9 TMEM176A TSPAN3 IL21R TULP2 SH2D3A MRPS21 LCP1 BBOX1 RHOU NIBAN1 GATM GP9 DEF6 PLEKHO2 CYP19A1 MPZL1 LYG2 OR1F1 POU3F3 HSD17B7 HEPH CLEC5A ZDHHC12 KCNK10 UPB1 RHEB ZG16B MOV10 HCAR1 CNTN6 FKBP10 TTN LRPPRC KCNJ14 TRIM36 CHRNA9 SCAMP3 H2BC6 CTAG2 MT-ND1 TMEM47 TH RHOD TSPOAP1 PAK5 SRI LPCAT1 ARHGEF7 AMER1 FAM3D PARL SLC24A4 NKIRAS2 CRYBB2 GDF11 CFHR5 PSMF1 DOLPP1 TBX21 METTL13 KCNK16 CLCN1 WDR24 PAEP GRIP1 SLC5A1 ANKRD7 ARAP2 PFDN2 CCT8 GPR119 ANP32D IFNA4 MED13L RAP1GAP ACSM1 RALGAPB SLC1A2 GYPE NFE2L3 MED24 LRR1 MSLN MAN1C1 UBE2V2 TECTA AMDHD2 GADD45G BMP4 SEC22C PCDH12 SLC36A3 PGK2 PCGF5 CRYGB SPIC TRPM8 PAQR7 EGF SLC30A8 LSR MYOC DEFB123 RORC BOLA1 FBXO44 EVL MYH7 CUL7 SULT1B1 SLC4A5 GP2 FMO3 KRTAP19-3 ANK3 GALNT15 TSPAN4 SALL4 FOXD2 TIRAP MARCO SIRPD EFNB1 LUZP4 AKAP12 NOXA1 KRTAP5-9 THRA YTHDF1 MCAM SMYD4 SERPINA10 CACNA1S CCL23 LCE1D HIF3A ITGAD H4C5 AANAT DEFB1 SLA RASIP1 VWA2 SEMG2 ZC3H7A CFHR1 TNK2 MAPK3 EMILIN3 TLCD3B ZIC1 LY6G6C CD3D CCND1 CDH22 HK2 WDR44 NR4A2 KRT36 SOCS7 MYEF2 PIK3R5 SASH3 MST1R TMEM231 DPM1 NXN RAB11FIP5 CNTNAP4 NPL SOX15 SLC26A3 CBFB BEX1 AGT ZC4H2 MED1 HAS1 ELAVL4 UBL4A MYH1 CDH26 RUNX3 MMP9 PGRMC1 ZBTB11 UBE2D4 IL22RA1 MKX TAPBPL YWHAH ETNK2 OCIAD1 TTR HOXA7 PKN1 CCL1 IRF8 SNAPC5 ANKRD33 NOXO1 ABHD14A PNMT RIOX2 PZP QPRT
